Source: Rummagene, which extracts columns of genes from supplementary tables. Genes are given as human symbols even where the study used another organism, and not in the table's order.

Genes (8): MYH10, ACTB, H2BC11, RHOA, TUBA1B, ANLN, ECT2, PPP1R12C
Column: rsob.220247.nxml-Table_1-gene_locus
Caption: The successful repair templates and optimal sgRNAs used for each locus are listed in **table 1**  A toolkit of repair templates to tag multiple proteins and cellular components. The repair templates generated and/or used in this study are listed. For each protein or cellular component, the terminus targeted for tagging, the protein linker sequence and the available fluorescent proteins are indicated. The best sgRNA sequence used for CRISPR targeting of each locus is also indicated. The cell lines that each repair template has been tested in and the Addgene ID for each repair template are also listed. Asterisks indicate repair templates that were created and tested in WTC-11 iPSCs by the Allen Institute for Cell Science (obtained from Addgene [76]; Allencell.org)ANLNECT2RHOACfANLNH2BC11HEK293ACTBMYH10—TUBA1BAAVS1

Paper: PMC9683116
